Paper: PMC1142514
Source: Rummagene, which extracts columns of genes from supplementary tables. Genes are given as human symbols even where the study used another organism, and not in the table's order.

Column: 1471-2164-6-59.nxml--GENE
Caption: data for 33/48 (69%) genes, and between qRT-PCR and MAS 5.0 normalized data for 3**2**  A comparison of average qRT-PCR, RMA, and MAS 5.0 scores and the corresponding correlation values for the 17 genes assayed in this study for which the Affymetrix microarray probesets (Affy IDs) may not recognize the exact same transcript subsets recognized by qRT-PCR probes. Genes are ranked from lowest to highest average log2 RMA scores. Genes with significant correlations (p < 0.05) obtained by either normalization procedure are highlighted in bold. The number of specimens tested for each gene is included (n). Expression levels are shown as log2NAMECDC14AP125GCLCMAP3K7TIAL1FLJ20003RUNX1PLEKHA1FLJ12661RGC32WDR11RFC3ASAH1P38IPBUB3SAC2TSC22
Genes (14): ASAH1, BUB3, CDC14A, GCLC, MAP3K7, PLEKHA1, RFC3, RGCC, RUNX1, SEC23IP, SUPT20H, TIAL1, TSC22D1, WDR11
